Paper: PMC10063285
Source: Rummagene, which extracts columns of genes from supplementary tables. Genes are given as human symbols even where the study used another organism, and not in the table's order.

Column: medi-102-e33449.nxml--Gene
Caption: Whole exome sequencing test found a heterozygous truncating mutation in exon 8 of the SETD**1**  Findings of the whole exome sequencing testSETD1AKCNK4CDK13CHD7HPGDMUC5BHRASTMEM67TNXB
Genes (9): CDK13, CHD7, HPGD, HRAS, KCNK4, MUC5B, SETD1A, TMEM67, TNXB
